Paper: PMC3510078
Source: Rummagene, which extracts columns of genes from supplementary tables. Genes are given as human symbols even where the study used another organism, and not in the table's order.

Column: pntd.0001912.s003.xlsx-Sheet1-Gene
Caption: individual mouse bladders. Primer sequences for genes of interest were obtained from PrimerBank (http://pga.mgh.harvard.edu/primerbank/). (**Table S3**)  Primers used for real-time PCR validation of microarray data. Primer sequences were derived from PrimerBank (http://pga.mgh.harvard.edu/primerbank/).(XLSX)  Click here for additional data file
Genes (16): ARG1, CCL11, CCL2, CD68, CLDN8, COL17A1, COL3A1, COL4A5, GAPDH, IL4, NOS2, UPK1A, UPK1B, UPK2, UPK3A, UPK3B

Column: pntd.0001912.pdf-0-Unnamed_0
Genes (17): ALOX15, ARG1, CCL11, CCL4, CCL5, CISH, CXCL1, IFI30, IL10RA, IL13RA2, IL1B, IL4, IL4I1, IL6, MPEG1, MRC1, TBXAS1
